Paper: PMC10988445
Gene lists read by software from the paper's tables and supplementary files (Rummagene). Names were converted to human gene symbols, whatever the organism studied; row order is not kept.

Column: EPH-108-752.nxml-TABLE_4-Target_gene
Genes (10): ATG16L1 CACNA1E GPD1 MIER1 NDUFA5 NXPH1 PPP4R1 SERF2 UBQLN1 ZFAND1
